Paper: PMC5438563
Source: Rummagene, which extracts columns of genes from supplementary tables. Genes are given as human symbols even where the study used another organism, and not in the table's order.

Column: 13072_2017_136_MOESM1_ESM.xlsx-S1-GenesUpMethMandF-Supplementary_Table_S11_Genes_with_distinct_upmethylated_sex-specific_windows_within_the_same_gene
Genes (417): ABCA9 ABCB10 ADAM12 ADAMTSL1 ADK AGAP1 ANKRD44 ANO9 ARAP2 ARHGAP15 ARHGAP17 ARHGAP18 ARHGAP20 ARHGAP26 ARHGAP6 ARHGEF26 ARHGEF9 ASCC3 ASTN1 ASTN2 ATF7IP ATP13A2 ATP2B2 ATRNL1 ATXN1 AUH B3GALT1 BAHCC1 BDP1 BMI1 BMPR2 C2 CACHD1 CACNA1B CACNA1C CACNA1E CACNA2D3 CAMK4 CAMKMT CAMTA2 CATSPERT CCDC12 CCDC171 CCDC61 CCSER2 CDC14B CDH12 CDH13 CDK14 CDK6 CDON CELF4 CELSR1 CEP170B CEP85L CFAP45 CHEK2 CHGB CHID1 CHN1 CHRM3 CIB2 CLASP1 CMC2 CMIP CNKSR2 CNTNAP2 CNTNAP5 COL22A1 COL26A1 COL8A1 CPEB3 CPNE4 CPNE8 CRK CSMD1 CSMD3 CSNK1G1 CTIF CTNNA3 CTNND2 CTTNBP2 CUL1 DCC DCLK1 DCTN6 DDX54 DENND2B DENND6B DEPDC1B DGKB DGKD DGKI DIAPH3 DIDO1 DIP2A DIP2C DIS3L2 DLG2 DNAH7 DNAH9 DNAJC1 DNAJC13 DNM2 DPP10 DPP6 DTX1 E2F4 ECT2 EEFSEC EFNA2 EFNA5 EGFR EHBP1 EIF2AK4 EIF2B3 ELL ELMO1 EMILIN3 ENTREP2 EPB41 EPB41L4A EPHA3 EPHA6 EPHB2 EPS15L1 ERC2 ESRRG ESYT3 EXD3 EZH2 FAM135B FAM171A1 FAM193A FANCA FAT3 FBN1 FBN2 FBXL13 FBXL17 FER FGF14 FHIP2A FHOD3 FILIP1L FNDC1 FOXC1 FOXE1 FOXO3 FUT8 GABBR1 GABBR2 GALNT13 GALNT16 GBF1 GCC1 GDPD5 GLG1 GLI3 GLIPR2 GNAI2 GNAO1 GNPDA2 GOLGB1 GPM6B GRAMD4 GRB10 GRIK1 GRIK2 GRIP2 GSK3B HACD2 HECW1 HEG1 HERC2 HIVEP3 HMCN1 HPS3 HYCC2 IARS1 IFFO1 IGDCC3 IL1RAPL2 INCA1 INPP5A ITGAE ITGB5 ITPKB ITPR2 ITSN1 KALRN KCNAB1 KCNQ1 KCNQ5 KCNT1 KCNT2 KIAA0825 KIAA1549L KIF26B KIF3C KIF6 KIRREL3 LCMT1 LDB2 LDB3 LDLRAP1 LGR6 LHFPL6 LINGO2 LIPA LRP4 LRRC4C LRRFIP2 LRRK1 LTBP2 MACROD2 MAFB MAGI2 MAML2 MAP4K3 MAPK8IP1 MAPT MCF2L MDGA1 MEIS2 MET MMUT MPP4 MSRA MTMR7 MTPN MTUS2 MXI1 MYLK MYO3B NAALADL2 NAB1 NBAS NDST2 NDUFAF2 NDUFB3 NEDD4L NEDD9 NELL1 NEURL1B NFASC NFIB NHSL1 NOD1 NPDC1 NPL NT5DC1 NUCB2 NUP98 OFD1 OLFM2 OSBPL3 OXR1 PAK4 PAK5 PALD1 PALLD PARD3 PARP4 PAX2 PCDH15 PCDH9 PCDHAC2 PCNX2 PCSK6 PDE2A PDE8A PDLIM1 PDS5B PDZD2 PEAR1 PEBP4 PEMT PHC2 PHKA1 PIK3R3 PITPNM2 PITX3 PJA2 PLCB1 PLCB4 PLCE1 PLEKHA5 PLXDC2 POLQ PPARG PPFIA2 PPP1R12B PPP2R2C PRCP PRKG1 PRRX1 PTPN5 PTPRD PTPRF PTPRM PTPRN2 PTPRZ1 RAB26 RABGAP1L RAD51B RALYL RASA3 RBM33 RFX7 RGS3 RGS7 RIN3 RIT2 RNF144B RNF17 RNF213 RNF216 ROBO2 RPS6KA2 RYR3 SALL1 SASH1 SBF2 SCD5 SCIN SCN2A SCUBE1 SEMA3C SEMA3F SEMA5B SEMA6D SERPINE2 SGCB SGCD SH3D19 SH3KBP1 SHC4 SHISA6 SHTN1 SIDT1 SIPA1L1 SKIDA1 SLC12A8 SLC35F4 SLC4A3 SLC6A1 SLC8A1 SLC9A7 SLCO2B1 SLIT3 SMARCA4 SMG6 SMYD2 SND1 SNTG1 SNX29 SNX9 SOX6 SPECC1 SPOCK2 SPTLC1 SRGAP2 SRRM3 SRRM4 STARD13 STARD8 STK3 STRBP STRIP2 SUPT3H SVEP1 SVIL TAFA2 TBC1D5 TBXAS1 TCF12 TEAD1 TENM1 TFPI THSD4 TJP1 TLN1 TLN2 TMEM117 TNNI3K TNR TNRC6A TOP2A TPO TRPM8 TRUB1 TSPAN4 TSPEAR UNC5B URB1 USH2A VAT1L VPS13B VPS50 VTI1A VWA5B2 WAC WASF1 WASF3 WDFY4 WNT10A YAF2 ZC3H3 ZNF280D ZNF385C ZNF407 ZNF536 ZNF609 ZNF646 ZNRF1 ZSWIM8

Column: 13072_2017_136_MOESM1_ESM.xlsx-S4-HeatShock-Unnamed_0
Genes (6): CIRBP HSPA12A HSPA12B HSPA4 HSPA4L IFT25

Column: 13072_2017_136_MOESM1_ESM.xlsx-S5-AndrogenEstrogen-Gene
Genes (8): ADTRP AIG1 AR BCAR1 ESRRB ESRRG GREB1 PARM1

Column: 13072_2017_136_MOESM1_ESM.xlsx-S6-Kinases-Gene
Genes (157): ABL2 ADK AKAP10 AKAP6 AKAP7 AKAP9 AKT3 ALPK2 BMP2K BUB1 CAMK1D CAMK1G CAMK2B CAMK2G CAMK4 CASK CDC42BPA CDK14 CDK16 CDK17 CDK6 CDKL1 CDKL5 CHEK2 CHKB CMPK2 CNKSR2 CSNK1G1 CSNK1G3 CSNK2A1 CSNK2A2 CSNK2B DAPK1 DCLK1 DCLK2 DCLK3 DGKB DGKD DGKE DGKH DGKI DGKZ DMPK DYRK1A EEF2K EIF2AK4 ERBB2 FER FGGY GAK GLYCTK GRK3 GSK3B HIPK2 HK1 HKDC1 IKBKB IPPK ITK ITPK1 ITPKB JAK1 KSR2 LRGUK LRRK1 MADD MAGI2 MAGI3 MAP2K4 MAP2K5 MAP3K14 MAP3K15 MAP3K3 MAP3K5 MAP3K6 MAP4K3 MAPK1 MAPK4 MAPK8 MAPK8IP1 MAPK8IP3 MAPKAP1 MAPKAPK5 MARK2 MAST2 MNAT1 MYLK NEK10 NTRK3 NUAK2 PACSIN3 PAK4 PAK5 PBK PDIK1L PDK3 PDPK1 PFKFB1 PFKFB4 PHKA1 PI4KB PIK3CB PIK3R1 PIK3R3 PIK3R5 PIP4K2B PIP5K1C PKDCC PKIB PKN2 PRKACB PRKAG2 PRKCB PRKCE PRKCH PRKD1 PRKDC PRKG1 PTK2 RAF1 RET RIPK1 ROCK1 ROR2 RPS6KA2 RPS6KA6 RPS6KC1 RYK SCYL1 SGK1 SGK3 SH3KBP1 SKAP1 SKAP2 SMG1 SPHKAP SRC SRCIN1 SRPK1 STK10 STK11 STK17A STK3 STK31 STK36 STK39 TAB2 TAOK3 TBK1 TIE1 TLK2 TNIK TNNI3K ULK4 VRK2 XYLB ZMYND8

Column: 13072_2017_136_MOESM1_ESM.xlsx-S8-Ubiquitin-related-Gene
Genes (49): AREL1 BAP1 BTRC CBLB COP1 FANCL FBXW7 HECW1 HECW2 HERC2 HERC4 MYSM1 NEDD4L NEURL1B PELI1 PJA2 RFWD3 RNF111 RNF123 RNF144B RNF169 RNF213 RNF216 RNF217 RNF220 RNF41 TRIM50 TRIM8 TRIM9 UBE2E1 UBE2N UBE2O UBE2QL1 UBE3D UBR1 USP24 USP25 USP35 USP37 USP38 USP47 USP54 USP8 USP9X WWP2 ZNRF1 ZNRF2 ZNRF3 ZRANB1

Column: 13072_2017_136_MOESM1_ESM.xlsx-S9-TRP-Gene
Genes (5): TRPM1 TRPM2 TRPM3 TRPM7 TRPM8

Column: 13072_2017_136_MOESM1_ESM.xlsx-S13-AllDiffMethGenes_GOPathways-Gene
Genes (658): ABHD2 ABLIM1 ABTB2 ACBD3 ACE ACOT12 ACOX3 ACSL3 ACTN1 ACVR1 ADAM12 ADAMTS20 ADAMTS9 ADARB1 ADAT2 ADIPOR2 ADK ADRA1B AGAP3 AGMO AGPS AIFM2 AKAP9 ALCAM ALDH1L2 ALDH3A2 ALG2 ALKBH5 ALPL ALS2 ALX3 ALX4 AMH ANAPC10 ANGPT4 ANKHD1 ANXA2 AP3B1 APBA2 APBB1 APBB1IP APBB2 APC2 APLF APPBP2 ARC AREL1 ARFGEF2 ARFIP1 ARHGAP10 ARHGAP15 ARHGAP17 ARHGAP18 ARHGAP26 ARHGAP6 ARHGEF28 ARHGEF7 ARMC6 ARV1 ASB7 ASPG ASTN1 ATL1 ATOH8 ATXN1 AVEN B3GALT1 B4GALT1 BMAL1 CEP43 CNMD DCLK2 DCTN4 DOK4 DROSHA DTD1 DUSP2 DUSP29 DYNC1H1 E2F1 ECHDC3 EDAR EDEM1 EEA1 EEFSEC EEPD1 EFNA2 EFNB2 EGLN1 EIF2B3 ELAPOR1 ELF2 ELL ELMO3 EPB41 EPB41L4A EPHA5 EPHB2 ERBB2 ERCC8 ERG ERGIC1 ERP44 ETV6 EVC2 EXOC1 EXOC4 EXOC6 EXT1 EXTL2 EZH2 FAM53A FANCL FANCM FASN FAT3 FBN2 FBXW5 FDX1 FER FGF12 FGF14 FGF7 FGFR1 FHOD3 FIG4 FKBP5 FLVCR1 FOXN2 FOXN4 FREM2 FRMD4A FRMD6 FRY FUBP1 FZD6 FZR1 GABPB1 GABRB3 GABRG2 GALNT1 GALNT13 GALNT14 GALNT16 GALNT3 GAREM1 GATA6 GDA GDF10 GFM1 GLG1 GLI2 GLI3 GLIS3 GLYCTK GNAI2 GNAL GNAO1 GNPDA2 GOPC GORASP2 GPA33 GPATCH2 GPD1L GPHN GPM6B GRB10 GRB14 GRID1 GRIK2 GTF2I GTF2IRD1 GTPBP4 GUSB HACD2 HAND2 HAS2 HCLS1 HCN1 HDAC8 HDGF HDHD2 HERC2 HGF HHAT HHIP HK1 HKDC1 HLX HMGA2 HNF1B HOPX HOXB4 HOXB8 HOXC6 HPS3 HS1BP3 HS2ST1 HS6ST2 HSD17B12 HSPA4 IGDCC3 IGF1R IL23R IL6ST INHBA INPP5E INPPL1 INTS10 INTS4 INVS IPO8 IPO9 IRF1 IRF7 IRX5 ISL2 ITGA8 ITGA9 ITPK1 JARID2 JAZF1 JMJD1C KCNH1 KCNH5 KCNK5 KCNMA1 KIAA1217 KIF26B KIF3C KLHL14 KLHL4 LAMA1 LAMB1 LCLAT1 LCMT1 LDB2 LEF1 LGR6 LHFPL5 LHX1 LHX9 LIG4 LIN28B LIPE LMBR1 LNPK LONP1 LRRTM4 LSG1 LUC7L LXN MACO1 MACROD1 MAF MAGI3 MAGT1 MAP2K5 MAP3K15 MAP3K5 MAP4K3 MAPK8 MAPK8IP1 MAPKAP1 MAPT MARCHF5 MARCHF8 MBD3 MBTPS2 MCF2L MCM6 MCMBP MDGA1 MED24 MEF2A MEIS2 MEOX2 METTL15 MFNG MGAT4A MICAL3 MINPP1 MME MMP14 MMP16 MNAT1 MOCS3 MRPS14 MSRA MSX2 MTA3 MTF2 MTMR2 MYO1G MYO5A MYSM1 N4BP1 NAA16 NACC2 NAGPA NAP1L1 NAV2 NBEA NCALD NCAM1 NCBP1 NCF1 NDC80 NDUFAF2 NDUFS4 NEDD1 NEGR1 NEK10 NEO1 NFASC NFAT5 NFATC1 NFE2L3 NFIA NFIB NFIC NFKB1 NFYB NIN NKAIN2 NKX6-2 NLGN1 NLGN4X NOC3L NOLC1 NOSTRIN NPAS2 NPSR1 NR2C1 NR4A2 NR5A2 NRP1 NRXN1 NRXN2 NSFL1C NTF3 NTN1 NTNG2 NTRK3 NUDT12 NXNL2 OCA2 OGA OLA1 OLIG1 OLIG3 ONECUT1 ONECUT2 OSBPL11 OTUD6B P2RY2 PACSIN3 PAK5 PAX6 PCDH15 PCDH9 PCYOX1L PDE3A PDE5A PDE7A PDF PDGFC PDGFD PDK3 PDLIM1 PDPK1 PDS5B PDSS2 PDZD8 PEAR1 PECAM1 PEMT PEX1 PFKFB1 PHF2 PHIP PIGA PIGG PIGZ PIK3R1 PIK3R5 PITPNC1 PITRM1 PLCB1 PLCE1 PLEKHA8 PLRG1 PM20D2 PMPCA PMS1 PNPLA8 POC1B POLDIP3 POLR1B PON2 POU2F1 PPARG PPFIA2 PPP2R2C PPP3CA PRCP PRDM13 PRDM16 PRKAG2 PRKCB PRKD1 PRKDC PRLR PROZ PRR5 PRRX1 PRRX2 PRTG PSMB8 PSMC3 PSME1 PSME2 PTPRB PTTG1 PYGO1 RAB12 RAB21 RAB27B RAB31 RAB6A RABGAP1 RAD51B RAD54B RALB RANBP17 RAP1GAP RAPH1 RASA1 RASA3 RASGRF2 RASL11B RASSF3 RASSF8 RBBP7 RBPMS RCAN2 RCAN3 RECQL5 RFX3 RGL1 RGS7 RGSL1 RHBDD3 RHBDF1 RIT2 RNF111 RNF144B RNF220 ROCK1 RORB RP2 RPL13 RPL24 RPP30 RPS6KA2 RPS6KA6 RS1 RSF1 RTF2 RTKN2 RUNX1 RUNX2 SALL4 SBF2 SCD5 SCFD2 SCPEP1 SCYL1 SDC1 SDCCAG8 SDK2 SEBOX SEMA3A SEMA3F SF3A2 SF3B1 SGCZ SH3BP5 SH3KBP1 SH3PXD2B SHC4 SHOX SIPA1L1 SIPA1L3 SIX1 SIX2 SLC16A1 SLC20A2 SLC24A2 SLC25A23 SLC25A32 SLC28A3 SLC2A12 SLC35F4 SLC38A8 SLC39A10 SLC39A8 SLC4A7 SLC6A1 SLC6A6 SLC7A5 SLC8A2 SLC9A7 SLCO2A1 SLCO2B1 SLCO3A1 SLIT3 SLU7 SMAD6 SMARCC1 SMARCE1 SMC1B SMC3 SMNDC1 SMOX SMS SNAI2 SNCAIP SND1 SNRNP200 SNTG1 SNX1 SNX10 SNX30 SNX5 SORT1 SOX8 SPAG8 SPAM1 SPATA16 SPECC1L SPHKAP SPIRE2 SPTBN1 SPTLC2 SRC SRGAP3 SRPX2 SRSF5 ST6GALNAC3 ST7L ST8SIA5 STAC2 STK10 STK17A STK39 STX5 SUGT1 SUPT5H SV2B SWSAP1 SYNJ2 SYT17 SYT2 SYTL1 TAB2 TANC1 TANC2 TAOK3 TAPT1 TBC1D22A TBCA TBK1 TBX1 TBX18 TBX20 TBX3 TC2N TCF7L2 TENM4 TEX10 TFAP2A TFPI TGFBI TGS1 TIMP4 TIPE3 TKT TLN1 TMEM175 TMEM184A TMOD1 TMOD3 TNFRSF21 TNS3 TOM1L1 TOP2A TOR1A TPH2 TRAF5 TRAIP TRAPPC11 TRIM8 TRIP10 TRPM7 TSC22D2 TSHR TSPAN2 TSPO TTC7B TTL TUBD1 TUSC3 TXNL1 UAP1L1 UGCG UMODL1 UNC13B USP25 USP38 USP47 VASH2 VCAN VIM VPS45 VPS53 VSX2 VTN WASF3 WASL WDR36 WDR43 WDR59 WDTC1 WIPI2 WNT10A WRNIP1 WWC3 WWOX WWP2 XRCC4 XYLB YBX3 ZC3H3 ZCCHC9 ZDHHC12 ZDHHC6 ZDHHC8 ZEB1 ZFHX4 ZFPM2 ZHX2 ZIC3 ZMYND11 ZNF280D ZNF536 ZNRF1 ZWILCH
